Paper: PMC4823931 (part 2 of 6)
Gene lists read by software from the paper's tables and supplementary files (Rummagene). Names were converted to human gene symbols, whatever the organism studied; row order is not kept.

Column: cddis20161x4.xls-a-Ensembl
Caption: Click here for additional data file
Genes (2255): AAMDC, AASS, ABCA6, ABCA8, ABCA9, ABCC3, ABCC4, ABCC9, ABCF2, ABHD17B, ABHD17C, ABHD2, ABHD4, ABL1, ABLIM1, ABR, ABRACL, ABRAXAS1, ABTB2, ACAD9, ACAT2, ACCS, ACKR3, ACOT7, ACOT9, ACSL1, ACSL4, ACTA2, ACTB, ACTG1, ACTG2, ACTN1, ACTN4, ACTR10, ACTR1A, ACTR2, ACTR3, ACTRT3, ACVR2A, ADAM19, ADAMTS12, ADAMTS3, ADAMTS4, ADAMTS5, ADAMTS9, ADARB1, ADD3, ADGRA2, ADGRE5, ADGRG6, ADGRL4, ADHFE1, ADK, ADORA1, ADRA2C, ADSL, ADSS1, AFAP1L1, AFAP1L2, AFF3, AFF4, AGA, AGL, AGO1, AGPAT4, AGPS, AHCYL2, AHNAK, AIFM2, AIRIM, AJUBA, AK2, AK5, AKAP1, AKR1C1, AKR1C2, AKT2, ALDH1B1, ALDH1L1, ALDH2, ALDH3A2, ALDH3B1, ALDH4A1, ALDH6A1, ALDH8A1, ALG13, ALG14, ALKBH5, ALKBH8, ALPK2, AMIGO2, AMOT, AMPH, ANGEL1, ANGEL2, ANGPT1, ANGPTL2, ANKMY2, ANKRD10, ANKRD13A, ANKRD35, ANKRD42, ANKZF1, ANLN, ANP32A, ANPEP, ANTXR1, ANXA1, ANXA11, ANXA2, ANXA3, ANXA6, AOC2, AP1M2, AP1S1, AP2B1, AP2S1, AP4S1, APBA2, APH1A, APLF, APOBEC3F, APOBEC3G, APOE, APOL2, APOL3, APPL1, APPL2, AQP8, ARB2A, ARF3, ARG2, ARHGAP18, ARHGAP22, ARHGAP24, ARHGAP29, ARHGAP31, ARHGAP35, ARHGAP6, ARHGDIB, ARHGEF19, ARHGEF2, ARHGEF26, ARHGEF6, ARID5B, ARMC6, ARNT2, ARPC1B, ARPC2, ARPC4, ARPC5, ARSJ, ARSK, ASAH1, ASAP2, ASB1, ASB8, ATF5, ATF6, ATF7IP, ATG10, ATG7, ATL2, ATL3, ATP13A3, ATP1B1, ATP2A2, ATP2B1, ATP2C1, ATP6V0B, ATP8B1, ATP9A, ATPSCKMT, ATXN1, ATXN10, AUH, AVPI1, AXIN2, AXL, B3GALNT1, B3GNT5, B4GALT3, B4GAT1, B9D1, BAG2, BAMBI, BBS2, BCAP29, BCAT1, BCCIP, BCKDHB, BCKDK, BCL10, BCL2L11, BCL2L13, BCL6, BCL7A, BCL7C, BCLAF3, BDKRB1, BEND6, BEX2, BHMT2, BID, BLOC1S1, BLOC1S2, BLVRA, BMAL2, BMP1, BMP2, BMP2K, BMP6, BMPER, BMPR1A, BMPR2, BNC2, BOK, BORCS7, BORCS8, BPHL, BPNT1, BPNT2, BRCC3, BSG, BST1, BTBD10, BTBD3, BTBD7, BTN3A3, C12orf43, C12orf75, C14orf93, C15orf61, C1GALT1C1, C1QTNF7, C1orf21, C1orf54, C2CD2L, C3, C3orf38, C5orf24, C8orf34, C8orf58, C9orf72, CAB39L, CABLES2, CACNA1A, CACNA1G, CACNA1H, CACYBP, CALD1, CALHM2, CALHM5, CALHM6, CALM1, CAMK1, CAMK2G, CAMKK1, CAMLG, CAMSAP2, CAND2, CAP1, CAP2, CAPG, CAPN2, CAPN7, CAPNS1, CAPZA1, CARD6, CARD8, CARD9, CARHSP1, CASD1, CASK, CASP8, CAT, CAV1, CAV2, CAVIN1, CAVIN2, CAVIN3, CBR3, CBS, CBX5, CC2D2A, CCBE1, CCDC102A, CCDC117, CCDC167, CCDC50, CCDC68, CCDC69, CCDC71, CCDC8, CCDC80, CCDC81, CCDC88A, CCDC90B, CCDC92, CCL2, CCND1, CCNL2, CCNY, CCT2, CD109, CD1D, CD200, CD44, CD58, CD68, CD83, CD9, CDC14B, CDC16, CDC37L1, CDC42, CDC42BPA, CDC42EP3, CDCA7L, CDH11, CDH2, CDK6, CDKN1B, CDKN1C, CDKN2A, CDKN2B, CDR2, CDS2, CEBPB, CEBPD, CEBPG, CELSR2, CEMIP2, CENPI, CENPU, CEP112, CEP128, CEP15, CEP350, CEP41, CEP44, CEP55, CEP78, CEP89, CERKL, CERS6, CES2, CFD, CFH, CFI, CFL2, CGA, CHD1L, CHD3, CHD4, CHEK1, CHGB, CHML, CHMP1A, CHMP1B, CHMP3, CHMP6, CHN1, CHRDL1, CHST11, CHST7, CHSY1, CILK1, CIMAP1B, CKAP2, CKB, CLCN5, CLDN11, CLDND1, CLDND2, CLHC1, CLIC3, CLIC4, CLIP3, CLK1, CLMB, CLN5, CLN8, CLTC, CLU, CMKLR2, CMTM3, CNN2, CNN3, CNOT6L, CNPY4, CNTLN, CNTN3, CNTN4, COA5, COA6, COASY, COBLL1, COCH, COL11A1, COL15A1, COL18A1, COL1A1, COL3A1, COL5A1, COL5A2, COMMD1, COMMD4, COMMD7, COMMD9, COMP, COPG2, COPRS, COPS6, COPZ2, COQ10B, COQ3, COQ6, COQ8A, CORO1C, CORO2B, COTL1, COX20, CPA4, CPEB4, CPPED1, CPSF6, CPT1A, CRACR2A, CRADD, CREB3L1, CREB5, CREBRF, CREBZF, CREG1, CRELD1, CREM, CRISPLD2, CRLF1, CRLF3, CROT, CRTC3, CRY1, CRYL1, CRYZ, CRYZL1, CSGALNACT1, CSGALNACT2, CSNK2A2, CST2, CSTB, CSTPP1, CTDSPL, CTH, CTHRC1, CTNNAL1, CTNNBIP1, CTNND1, CTPS2, CTSC, CTSD, CTSF, CTSZ, CTTN, CTTNBP2NL, CUL4B, CWF19L2, CXCL8, CXCR4, CYB5B, CYB5R2, CYFIP2, CYP1A1, CYP1B1, CYP27A1, CYP2U1, CYP4V2, CYRIB, DAP, DAPK3, DARS2, DBI, DBN1, DBNL, DCAF13, DCAF16, DCAF6, DCBLD2, DCLK2, DCTN5, DCTPP1, DCUN1D4, DCXR, DDA1, DDAH1, DDHD1, DDHD2, DDIAS, DDX60, DDX60L, DEF8, DENND1B, DENND2B, DENND5B, DENR, DEPDC7, DEPP1, DERL1, DESI1, DFFA, DGKE, DGKZ, DHCR24, DHCR7, DHFR, DHRS1, DHRS12, DHRS3, DHX57, DHX9, DIAPH1, DIAPH3, DIO2, DIPK2A, DIRAS2, DLC1, DLD, DLG1, DLG3, DLG5, DMAP1, DMKN, DMXL1, DNAH14, DNAJB1, DNAJB9, DNAJC1, DNAJC15, DNAJC17, DNAJC18, DNAJC25, DNALI1, DNER, DNM1, DNMBP, DOCK1, DOCK10, DOCK2, DOCK6, DOCK7, DOCK9, DOP1B, DPH2, DPYSL3, DR1, DRAM1, DRAM2, DRAP1, DROSHA, DST, DTD1, DTNA, DTX3L, DUSP16, DUSP4, DYNC1LI1, DYNLL1, DYNLT2B, DYRK2, DZIP3, E2F7, EAF2, EBNA1BP2, ECD, ECHDC2, ECHS1, EDA2R, EDEM1, EDNRA, EDNRB, EEF1AKMT2, EEIG2, EFCAB11, EFHD2, EFNB2, EGFR, EGR3, EHBP1L1, EHD1, EHD2, EHD3, EHD4, EIF1AX, EIF2AK3, EIF5B, EIF6, EIPR1, ELMOD1, ELOVL1, ELOVL6, ELP6, EMC8, EMILIN1, EMILIN2, EML1, EML4, EMP1, EMP3, ENAH, ENC1, ENO3, ENSA, EPHB4, EPHX1, EPS8L2, EPYC, ERAP1, ERAP2, ERBIN, ERCC1, ERCC2, ERCC8, EREG, ERF, ERG28, ERLIN2, ESCO2, ESRRA, ESYT1, ESYT2, ETNK2, ETS1, EVA1A, EVA1C, EWSR1, EXD2, EXO5, EXOC6, EXOC7, EXT1, EXTL2, EZH2, EZR, F2R, F2RL1, FAABTP, FABP4, FADD, FAIM, FAM111B, FAM117B, FAM120C, FAM131A, FAM13A, FAM161A, FAM167A, FAM171A1, FAM174A, FAM185A, FAM20A, FAM219B, FAM241A, FAM24B, FAM43A, FAM53B, FAM89A, FANCL, FANCM, FAP, FAR2, FAS, FAT3, FAT4, FBLIM1, FBLN1, FBN2, FBXL2, FBXO21, FBXO28, FBXO32, FBXO45, FBXO9, FCHSD1, FDPS, FECH, FER, FERMT1, FERMT2, FERRY3, FGF1, FGF5, FGF7, FGF9, FGFR1, FGFR1OP2, FHL1, FHL3, FHOD1, FHOD3, FIBIN, FIBP, FIGNL1, FILIP1L, FJX1, FKBP14, FKBP1A, FKBP3, FKBP7, FLII, FLNA, FLNB, FLNC, FLOT2, FLT1, FMN1, FMN2, FMOD, FN1, FNBP1, FNBP4, FNDC3A, FOSL2, FOXF1, FOXL1, FOXO1, FOXP1, FOXQ1, FOXRED2, FRAT2, FREM2, FRMD4A, FRMD6, FSCN1, FSTL3, FSTL4, FUBP1, FUOM, FUS, FYN, FYRD1, FZD5, FZD7, FZR1, GAA, GAB2, GABARAPL1, GADD45GIP1, GAL3ST4, GALE, GALNT10, GALNT15, GALNT6, GAR1, GARS1, GATAD1, GATB, GATD1, GBP1, GBP2, GBP3, GBP4, GCAT, GDAP1, GDF15, GFPT1, GFPT2, GFRA1, GFUS, GGACT, GGT5, GHR, GID4, GIGYF2, GINS3, GINS4, GIPC1, GIT2, GJC1, GK, GLCCI1, GLIPR1, GLIPR2, GLIS1, GLIS3, GLO1, GLRX3, GLUL, GMFB, GNAI1, GNAI3, GNB4, GNG2, GNG4, GNL3, GNPDA1, GNPNAT1, GOLT1B, GORASP1, GOT1, GPALPP1, GPATCH2, GPD2, GPR137B, GPR153, GPR183, GPX3, GRAMD1A, GRAMD1C, GRIA4, GRSF1, GSDMB, GSE1, GSKIP, GSS, GTF2H1, GTF2H3, GTF3A, GTF3C6, GTPBP8, GUSB, GXYLT1, H2AC25, H6PD, HACD4, HAGH, HAMP, HAND2, HAPLN3, HARS1, HAS2, HAUS3, HBP1, HDAC1, HDAC4, HDAC6, HDAC8, HDAC9, HDDC2, HDX, HEBP2, HECA, HEG1, HELLS, HENMT1, HES4, HES6, HFE, HHAT, HIPK2, HIPK3, HLCS, HLX, HMCN1, HMGA1, HMGCS1, HMGN3, HNMT, HNRNPA3, HNRNPD, HNRNPK, HNRNPM, HNRNPU, HOMER3, HOXA4, HOXA5, HPD, HPRT1, HRAS, HRH1, HS6ST1, HSBP1, HSD11B1, HSD17B1, HSD17B10, HSF2, HSP90AA1, HSPA8, HSPB1, HSPB8, HSPBAP1, HTRA1, HTRA3, HYCC1, HYI, HYKK, IARS1, ID3, ID4, IDNK, IER5, IFI16, IFI27, IFI27L2, IFI35, IFI6, IFIT1, IFIT2, IFIT3, IFIT5, IFITM10, IFNGR1, IFRD1, IFT22, IFT25, IFT80, IFT88, IGDCC4, IGF1, IGF2, IGF2BP3, IGFBP1, IGFBP4, IGFBP6, IKBIP, IKZF5, IL11, IL13RA2, IL15, IL17RC, IL1R1, IL20, IL33R, IL7R, ILF3, ILK, IMMP2L, INA, ING1, ING3, INHBE, INMT, INSR, INTS13, INTS4, INTS9, IPO5, IPO9, IQCK, IQGAP1, IRAG1, IRAK2, IRF1, IRF2BP2, IRS2, ISG15, ITFG1, ITGA3, ITGA5, ITGA6, ITGB1BP1, ITGBL1, ITM2B, ITPA, ITPR1, ITPRIP, ITSN1, IVD, JAG1, JARID2, JAZF1, JCAD, JHY, JMJD4, JMY, JPH1, JPT1, JPT2, KAT8, KATNA1, KATNAL1, KAZN, KBTBD3, KBTBD6, KCNAB3, KCNE4, KCNH2, KCNJ14, KCNJ8, KCNK1, KCNK3, KCNMA1, KCTD10, KCTD15, KCTD9, KDM1B, KDM4A, KDR, KDSR, KHDC4, KHDRBS1, KHDRBS3, KHNYN, KIAA0319L, KIAA1328, KIAA1549L, KIF15, KIF1B, KIF21A, KIF26B, KIF3C, KIZ, KLF12, KLF15, KLF2, KLF3, KLF5, KLHL15, KLHL2, KLHL21, KLHL26, KLHL5, KMT5A, KPNA6, KPNB1, KRABD4, KRAS, KRT18, KRT19, KRTAP5-4, L1CAM, LACTB, LARP1B, LASP1, LATS2, LAYN, LCLAT1, LDLR, LEAP2, LEFTY2, LEPR, LETMD1, LGALS3, LGMN, LIAS, LIMA1, LIMCH1, LIMD1, LIMS2, LIN52, LIPA, LITAF, LLGL1, LMAN1, LMBR1, LMNA, LMO7, LONRF2, LOXL1, LOXL4, LPAR1, LPCAT2, LPIN1, LRFN5, LRP4, LRP8, LRPAP1, LRRC1, LRRC14, LRRC17, LRRC23, LRRC49, LRRC58, LRRFIP1, LRRN4CL, LSAMP, LSMEM1, LSS, LTBP1, LXN, LY96, LYPD3, LYRM2, LYSMD2, LZIC, MAFB, MAFG, MAFK, MAGED2, MAGOHB, MAMLD1, MAN1A2, MAN2A2, MAN2B1, MANBA, MANSC1, MAOA, MAOB, MAP1A, MAP1B, MAP1S, MAP3K20, MAP3K4, MAP3K7CL, MAP4, MAP4K5, MAP7, MAP7D3, MAP9, MAPDA, MAPK10, MAPK12, MAPK13, MAPK1IP1L, MAPKAP1, MAPRE2, MASP1, MAT2A, MATN2, MAVS, MB21D2, MBD2, MBD4, MBOAT2, MCC, MCEE, MCM10, MCUB, ME1, ME3, MEAK7, MED7, MEDAG, MEF2C, MELK, MEST, MET, METRNL, METTL25B, METTL2B, METTL6, MFAP2, MFSD1, MFSD2A, MGARP, MGLL, MGMT, MGST2, MIA2, MIA3, MIB1, MICAL1, MICAL2, MICU2, MIF4GD, MKKS, MKX, MLH1, MLLT11, MLPH, MMD, MMP10, MMP14, MMP2, MMS22L, MOB3A, MOB3B, MOGS, MORC4, MOV10, MPDU1, MPRIP, MPZL1, MPZL3, MR1, MRGPRF, MRPL1, MRPL11, MRPL15, MRPL23, MRPL28, MRPL43, MRPS16, MRPS18C, MRPS25, MRPS7, MRRF, MRS2, MSH2, MSMO1, MSN, MSRA, MSRB2, MSRB3, MT1F, MT1G, MT1H, MT1M, MT3, MTA3, MTCH2, MTF2, MTHFD2L, MTMR1, MTMR11, MXD1, MXRA5, MYADM, MYEF2, MYH10, MYL12A, MYL6, MYL6B, MYL9, MYLIP, MYLK, MYO1B, MYO1C, MYO5A, NAAA, NACAD, NAP1L1, NAV1, NBN, NCALD, NCBP1, NCBP3, NCDN, NCOA1, NDEL1, NDRG1, NDRG3, NDST1, NDUFB7, NDUFS2, NECAP2, NEDD1, NEDD4L, NEDD9, NELFCD, NEO1, NES, NET1, NEXN, NF1, NF2, NFATC2, NFATC4, NFE2L3, NFIL3, NFKB1, NFKBIA, NFKBIE, NFYB, NHLRC1, NHLRC3, NIBAN1, NIBAN2, NICN1, NID1, NIN, NIP7, NIPA1, NIPSNAP1, NIPSNAP3A, NKD2, NLRC5, NLRP1, NME4, NMI, NMNAT2, NOAZFP, NOL9, NOTCH1, NOX4, NPC1, NPC2, NPR1, NPRL3, NPTX1, NR2C2AP, NR4A1, NR4A2, NR4A3, NRAS, NREP, NRIP3, NRXN3, NSUN2, NT5C2, NT5M, NTAN1, NTM, NTN4, NUAK1, NUBPL, NUCKS1, NUDT4, NUFIP2, NUP107, NUP62, NUP88, NUPR1, NUTF2, NXPE3, OAS3, OAZ2, OBSL1, OCEL1, OCIAD2, ODF2L, OGG1, OLFML3, OLR1, OPTN, OR2M7, ORAI2, OSBPL3, OSGIN2, OSMR, OSR2, OTUD1, OTULIN, OVGP1, OXA1L, OXCT1, OXNAD1, OXSR1, OXTR, P2RX4, P2RY14, P3H2, P4HA3, P4HTM, PABPC4, PAF1, PAFAH1B3, PAIP1, PAK1, PALLD, PALS2, PAN2, PAN3, PANK1, PANX1, PAOX, PAPOLA, PAPPA, PAPSS1, PAPSS2, PARD6G, PARM1, PARP1, PARP14, PARP3, PARP9, PARVA, PAWR, PBDC1, PBRM1, PBX1, PC, PCBD2, PCBP4, PCDH10, PCDH7, PCID2, PCK1, PCLAF, PCMTD1, PCNX2, PCSK1, PCSK5, PCYT1A, PDCL3, PDE1C, PDE4B, PDE5A, PDE7A, PDE9A, PDGFA, PDGFC, PDGFRA, PDHA1, PDHB, PDK4, PDLIM2, PDLIM4, PDLIM5, PDLIM7, PDP1, PDSS1, PDXDC1, PDZD11, PDZD8, PDZRN3, PEAK1, PEAR1, PEG10, PENK, PEX10, PFDN1, PFKFB3, PFKFB4, PFKP, PFN1, PFN2, PGAP1, PGAP4, PGBD1, PGK1, PGLS, PGM2L1, PGM3, PGM5, PGPEP1, PGRMC1, PHB1, PHGDH, PHKB, PHLDA2, PHLDB1, PHLPP2, PHPT1, PHTF1, PHTF2, PHYH, PI15, PID1, PIEZO1, PIF1, PIGA, PIGB, PIGF, PIGL, PIGM, PIGT, PIK3R1, PIM3, PIMREG, PIP4K2A, PIP4P1, PIP5K1C, PITPNB, PITPNC1, PITX1, PKD2, PKM, PLAAT4, PLAG1, PLAUR, PLCB1, PLCH1, PLD1, PLEKHA3, PLEKHA4, PLEKHG4, PLIN2, PLIN3, PLPP1, PLPP2, PLPP3, PLPPR4, PLS3, PLSCR1, PLXNA1, PM20D2, PMEPA1, PMVK, PNISR, PNKD, PNMA1, PNPLA4, PODXL, POLR1C, POLR3E, POLR3G, POLR3H, POLRMT, POP1, POSTN, PPARA, PPARG, PPARGC1A, PPAT, PPFIBP1, PPFIBP2, PPHLN1, PPIL1, PPIL6, PPIP5K1, PPM1A, PPM1F, PPME1, PPP1CA, PPP1R14B, PPP2R3A, PPP3CB, PPP4C, PPP4R1, PPP4R2, PPTC7, PRDM1, PRDM12, PRDM2, PRDM8, PRDX6, PRELID2, PREPL, PRICKLE1, PRICKLE3, PRIM2, PRKAB2, PRKAG2, PRKAR1A, PRKAR2B, PRL, PRMT1, PRMT2, PRMT7, PROCR, PROK1, PROSER2, PRPS2, PRR16, PRR5L, PRRG1, PRSS23, PRSS3, PRSS35, PRTFDC1, PRUNE1, PRXL2A, PRXL2C, PSAT1, PSEN2, PSMA1, PSMB7, PSMC3, PSMD14, PSMD2, PSME3, PSPC1, PSPH, PSTK, PSTPIP2, PTGER4, PTGFRN, PTGR3, PTGS1, PTHLH, PTMS, PTP4A1, PTPN9, PTPRB, PTPRD, PTPRF, PTPRG, PTPRM, PTPRN, PUS7L, PWP1, PWWP3A, PWWP3B, PXMP2, PXN, PXYLP1, PYCARD, QDPR, QKI, QPRT, QTMAN, RAB20, RAB21, RAB31, RAB35, RAB38, RAB3A, RAB3B, RAB8A, RAB9B, RABEP1, RABEP2, RABGAP1L, RABGGTB, RAC1, RAD18, RAD23B, RAD51B, RAD52, RAD54B, RALB, RALGDS, RALGPS2, RAMP1, RAN, RANBP3, RAP1GDS1, RAPH1, RASA1, RASAL2, RASD1, RASL11B, RASSF2, RASSF4, RASSF8, RBBP6, RBBP9, RBKS, RBM3, RBM33, RBMS3, RBMX, RBP4, RBPMS2, RCAN1, RCAN2, RCAN3, RCL1, REL, REN, REX1BD, RFC3, RFX5, RGCC, RGS16, RGS20, RGS4, RHBDF1, RHEB, RHNO1, RHOB, RHOBTB2, RHOBTB3, RHOC, RHOJ, RIGI, RIMKLB, RIMS2, RIPOR3, RMI1, RMP64, RNF13, RNF144A, RNF170, RNF182, RNFT1, RNLS, RNMT, ROGDI, RORA, RORB, RP2, RPAIN, RPE, RPL10L, RPL27A, RPL31, RPL32, RPL35A, RPL37, RPP25, RPS14, RPS6KA2, RPS6KA6, RPS6KC1, RRP1, RRP1B, RRP7A, RSBN1, RSPO1, RSPO3, RSRC2, RSU1, RTKN2, RTN4, RUFY3, RUNX1T1, RWDD3, S100A10, S100A11, S100A13, S100A16, S100A3, S100A4, S1PR1, SALL1, SAMD12, SAMD3, SAMD9, SAMD9L, SAMHD1, SAT1, SAT2, SAXO4, SAXO6, SBSN, SCARA5, SCD, SCFD1, SCLT1, SCML1, SCN9A, SCRG1, SCUBE3, SDC1, SDC3, SDC4, SDCBP2, SDE2, SDHAF1, SDHAF4, SDK1, SEC14L1, SEC62, SECISBP2L, SEL1L3, SELENOP, SELENOW, SEMA3C, SEMA4F, SEPTIN11, SEPTIN2, SEPTIN6, SEPTIN8, SERP2, SERPINB6, SERPINB7, SERPINB8, SERPINB9, SERPINC1, SERPINE1, SERPINF1, SERPINH1, SERTAD3, SERTAD4, SESN1, SESTD1, SEZ6L2, SFPQ, SFRP1, SFT2D2, SGCD, SGCE, SGMS2, SGTB, SH2B3, SH2D4A, SH3BGR, SH3BGRL, SH3BGRL2, SH3BGRL3, SH3BP2, SH3BP4, SH3BP5, SH3D19, SH3PXD2A, SHB, SHC1, SHCBP1, SHFL, SHMT2, SHROOM3, SIAH2, SIK1, SIK2, SIK3, SINHCAF, SIX4, SKA2, SLC11A2, SLC12A2, SLC14A1, SLC15A2, SLC16A14, SLC16A3, SLC16A4, SLC17A5, SLC18B1, SLC19A2, SLC19A3, SLC1A2, SLC22A17, SLC22A4, SLC23A2, SLC25A19, SLC25A25, SLC25A33, SLC25A38, SLC25A43, SLC27A2, SLC2A12, SLC2A13, SLC30A5, SLC30A6, SLC31A1, SLC35A2, SLC35B4, SLC35G1, SLC36A1, SLC37A3, SLC38A4, SLC38A5, SLC38A6, SLC38A9, SLC39A11, SLC3A2, SLC40A1, SLC47A1, SLC49A4, SLC4A2, SLC66A3, SLC6A6, SLC7A2, SLC7A6, SLC7A8, SLC9A7, SLCO2A1, SLCO3A1, SLF2, SLIT2, SMAD9, SMAGP, SMARCA1, SMARCE1, SMC3, SMC6, SMCO4, SMIM7, SMOX, SMPDL3A, SMS, SMTN, SMU1, SMURF1, SMYD2, SNAI2, SNAP25, SNF8, SNRNP25, SNRNP35, SNRPA1, SNRPD1, SNTB1, SNX29, SNX31, SNX6, SNX7, SNX8, SOCS1, SOCS5, SOCS6, SP100, SP110, SPA17, SPAG4, SPATS2L, SPCS3, SPDL1, SPEG, SPICE1, SPOCD1, SPRED1, SPRYD3, SPSB3, SPTAN1, SPTBN1, SPTSSA, SPTY2D1, SREBF2, SRI, SRPX, SRR, SRSF1, SRSF2, SRSF5, SRSF6, SS18, SSBP3, SSBP4, SSR1, SST, SSTR1, SSX2IP, ST3GAL1, ST3GAL2, ST3GAL5, ST6GAL1, ST6GALNAC5, ST6GALNAC6, ST7L, STARD4, STAT5A, STAT5B, STAT6, STC1, STC2, STEAP3, STIL, STK10, STK16, STK17A, STK17B, STK3, STK39, STMN1, STMN3, STOM, STON1, STRA6, STRN, STX2, STXBP1, STXBP5, SUB1, SUDS3, SULF1, SULF2, SUMO3, SUPT7L, SUSD1, SUSD2, SUSD5, SUSD6, SVBP, SWAP70, SYCP2L, SYDE1, SYNC, SYNCRIP, SYNDIG1L, SYNE1, SYNGR2, SYNJ2BP, SYNPO, SYNPO2, SYNPO2L, SYT11, SYTL5, SYVN1, TAB3, TADA2B, TADA3, TAF1B, TAF1D, TAF3, TAF5, TAF9B, TAGLN, TAGLN2, TANC1, TBC1D15, TBC1D19, TBC1D2B, TBC1D9, TBCB, TBCEL, TBL1XR1, TBX3, TBXA2R, TCEA3, TCEAL7, TCF3, TCF7L1, TCF7L2, TCP1, TCTA, TDP2, TDRP, TEAD2, TEAD3, TEFM, TEK, TENM4, TENT5B, TENT5C, TERF2IP, TES, TESK2, TEX261, TFAP2C, TFDP1, TFDP2, TFPI, TFPI2, TGDS, TGFB1I1, TGFBI, TGFBR2, TGFBR3, TGIF1, TGIF2, THAP3, THBS1, THBS2, THBS3, THEM4, THEMIS2, THOC7, THY1, TIMP3, TIPARP, TIPIN, TLE2, TLE3, TLE6, TLN1, TM4SF1, TMED4, TMEM106B, TMEM106C, TMEM120B, TMEM132A, TMEM135, TMEM140, TMEM14A, TMEM14B, TMEM154, TMEM165, TMEM167B, TMEM17, TMEM171, TMEM177, TMEM183A, TMEM200A, TMEM208, TMEM234, TMEM237, TMEM245, TMEM38B, TMEM41B, TMEM44, TMEM50A, TMEM52B, TMEM54, TMEM59L, TMF1, TMOD1, TMOD2, TMOD3, TNC, TNFRSF19, TNFSF13B, TNFSF4, TNPO1, TNS1, TNS3, TOM1, TOMM34, TOMM40L, TOP6BL, TP53I3, TPCN1, TPD52L1, TPGS2, TPM1, TPM2, TPM3, TPM4, TPMT, TPP1, TPP2, TPRA1, TRA2A, TRA2B, TRABD2A, TRAF5, TRAK1, TRAK2, TRAM2, TRAPPC5, TRDMT1, TREM1, TRERF1, TRHDE, TRIB2, TRIM14, TRIM22, TRIM23, TRIM32, TRIM4, TRIM59, TRIM6, TRIM8, TRIO, TRIOBP, TRIP6, TRIQK, TRNAU1AP, TRNP1, TRO, TRPM3, TRPV2, TSC22D3, TSEN15, TSHZ3, TSKU, TSPAN12, TSPAN17, TSPO, TTC14, TTC27, TTC28, TTC39C, TTC7B, TTF2, TTLL11, TTPAL, TUBA1A, TUBA1B, TUBA1C, TUBB2A, TUBB4B, TUBB6, TUBD1, TUBE1, TUBGCP3, TUFT1, TWF2, TWIST1, TWIST2, TXNDC16, TXNDC17, TXNDC9, TXNRD2, TYRO3, U2SURP, UACA, UBA6, UBE2J1, UBE2N, UBE2Q1, UBN2, UBOX5, UBXN8, UCHL1, UCHL3, UCK2, UFD1, UGCG, UGP2, ULK1, UNC13A, UNC5CL, UPF1, UQCRC1, URB1, UROD, UROS, USP10, USP13, USP15, USP44, USP46, USP54, UST, UTRN, VAMP4, VANGL1, VASH2, VASP, VCL, VCPKMT, VEGFC, VEPH1, VEZT, VGLL4, VPS29, VPS35, VPS35L, VSIR, VTA1, WARS1, WASF3, WDR1, WDR24, WDR33, WDR41, WDR77, WDR86, WHAMM, WHRN, WIPI1, WLS, WNK4, WNT10A, WNT2, WSB2, WT1, XAF1, YAP1, YIPF6, YPEL1, YPEL4, YRDC, YTHDC2, YWHAB, YWHAH, YWHAZ, ZBED1, ZBED3, ZBTB16, ZBTB33, ZBTB38, ZBTB46, ZC3H14, ZC3H7A, ZC3H7B, ZC3HC1, ZC4H2, ZCCHC2, ZCCHC7, ZDHHC14, ZDHHC2, ZDHHC6, ZFHX4, ZFTA, ZFYVE27, ZHX1, ZHX2, ZMAT4, ZMYM4, ZMYM6, ZNF112, ZNF135, ZNF226, ZNF230, ZNF24, ZNF277, ZNF300, ZNF331, ZNF365, ZNF37A, ZNF397, ZNF436, ZNF439, ZNF451, ZNF468, ZNF469, ZNF512, ZNF513, ZNF561, ZNF562, ZNF567, ZNF570, ZNF585A, ZNF594, ZNF605, ZNF608, ZNF655, ZNF672, ZNF69, ZNF703, ZNF711, ZNF772, ZNF789, ZNF805, ZNF836, ZNF880, ZNFX1, ZRANB1, ZSCAN26, ZSCAN9, ZUP1, ZWILCH, ZWINT

Column: cddis20161x4.xls-b-Gene_Symbol
Caption: Click here for additional data file
Genes (1506): AAMDC, ABCA6, ABCA8, ABCA9, ABCC4, ABCF2, ABLIM1, ABR, ABRACL, ABRAXAS1, ACACA, ACAD9, ACAT2, ACCS, ACOT7, ACOT9, ACTA2, ACTB, ACTG1, ACTG2, ACTN1, ACTN4, ACTR10, ACTR1A, ACTR2, ACTR3, ACTRT3, ADAM19, ADAMTS12, ADD3, ADGRA2, ADGRG6, ADGRL4, ADK, ADORA1, ADSL, AFAP1L1, AFAP1L2, AFF3, AFF4, AGA, AGL, AGO1, AGPS, AHNAK, AIFM2, AJUBA, AK1, AK2, AK5, AKAP5, AKT2, ALDH1B1, ALDH4A1, ALG13, ALG14, ALKBH8, ALPK2, AMIGO2, AMOT, ANKMY2, ANKRD13A, ANKRD35, ANLN, ANO4, ANP32A, ANPEP, ANXA1, ANXA11, ANXA2, ANXA3, ANXA6, AP1M2, AP1S1, AP2B1, AP2S1, AP4S1, APBA2, APH1A, APLF, APOBEC3F, APOBEC3G, APOL2, APOL3, APOL6, APPL1, APPL2, ARB2A, ARF3, ARF6, ARHGAP18, ARHGAP22, ARHGAP23, ARHGAP29, ARHGAP31, ARHGAP35, ARHGDIB, ARHGEF2, ARHGEF6, ARID5B, ARL17A, ARMC6, ARNT2, ARPC1B, ARPC2, ARPC4, ARPC5, ARSJ, ASAP2, ASB1, ASB8, ATF5, ATF6, ATF7IP, ATG10, ATG7, ATL3, ATP1B1, ATP2B1, ATP2C1, ATP8B1, ATP9A, ATPSCKMT, ATXN10, AXL, B3GALNT1, B9D1, BAG2, BCAP29, BCAT1, BCCIP, BCKDHB, BCKDK, BCL10, BCL2L13, BCL7C, BCLAF3, BDKRB1, BEND6, BHMT2, BID, BLOC1S1, BLOC1S2, BLVRA, BMAL2, BMP1, BMP2K, BMPER, BMPR1A, BMPR2, BNC2, BOK, BORCS7, BORCS8, BPHL, BPNT1, BRCC3, BST1, BTBD10, BTBD3, BTBD7, BTN3A3, C12orf43, C12orf75, C1QTNF7, C1orf54, C3orf38, C5orf24, C8orf34, C8orf58, CABLES2, CACNA1A, CACNA1H, CACYBP, CALD1, CALHM2, CALHM5, CAMK1, CAMK2G, CAMSAP2, CAND2, CAP1, CAP2, CAPG, CAPN2, CAPNS1, CAPRIN1, CAPZA1, CARD6, CARD8, CARD9, CARHSP1, CASD1, CASK, CASP8, CAV1, CAV2, CAVIN1, CAVIN2, CAVIN3, CBR3, CBS, CBX5, CC2D2A, CCBE1, CCDC102A, CCDC167, CCDC50, CCDC71, CCDC8, CCDC80, CCDC81, CCDC88A, CCDC90B, CCDC92, CCL2, CCN4, CCND1, CCNL2, CCT2, CD109, CD200, CD24, CD44, CD58, CDC14B, CDC42, CDC42BPA, CDC42EP3, CDC42EP5, CDCA7L, CDH2, CDK6, CDKN2A, CDKN2B, CDS2, CEBPG, CEMIP2, CENPI, CENPU, CEP112, CEP128, CEP15, CEP41, CEP55, CEP78, CEP89, CERKL, CES2, CFI, CFL2, CHD1L, CHD3, CHD4, CHEK1, CHML, CHMP1A, CHMP6, CHN1, CILK1, CKAP2, CKB, CLDN11, CLEC2B, CLHC1, CLIC1, CLIC3, CLIC4, CLIP3, CLMB, CLTC, CMKLR2, CMTM3, CNN2, CNN3, CNPY4, CNTLN, CNTN3, COA6, COBLL1, COL11A1, COL1A1, COL3A1, COL5A1, COL5A2, COMMD1, COMMD4, COMMD7, COMMD9, COPG2, COPRS, COPS6, COPZ2, COQ3, COQ6, CORO1C, CORO2B, COTL1, COX20, CPA4, CPPED1, CPSF6, CRACR2A, CREB3L1, CREM, CRLF3, CROT, CRYZ, CRYZL1, CSTB, CSTPP1, CTDSPL, CTHRC1, CTNNAL1, CTNNBIP1, CTPS2, CTSC, CTSZ, CTTN, CTTNBP2NL, CYB5B, CYB5R2, CYFIP2, CYP2U1, CYP4V2, CYRIB, DAP, DAPK3, DARS2, DBI, DBN1, DBNL, DCAF13, DCAF6, DCBLD2, DCLK2, DCTN5, DCTPP1, DCUN1D4, DDA1, DDAH1, DDAH2, DDHD1, DDHD2, DDIAS, DDX60, DDX60L, DEF8, DENND1B, DENND2B, DENR, DESI1, DFFA, DGKZ, DHCR24, DHCR7, DHFR, DHRS1, DHRS12, DHX57, DHX9, DIAPH1, DIAPH3, DIO2, DLC1, DLD, DLG1, DLG3, DMAP1, DNAH14, DNAJB1, DNAJC15, DNAJC17, DNAJC18, DNAJC30, DNAJC7, DNALI1, DNM1, DNMBP, DOCK1, DOCK10, DOCK2, DOCK6, DOCK7, DOCK9, DOP1B, DPYSL3, DRAM1, DRAP1, DROSHA, DSEL, DTD1, DTNA, DTX3L, DYNC1LI1, DYNLL1, DYNLT2B, DYRK2, DZIP3, E2F7, EBNA1BP2, ECD, ECHDC2, ECHS1, EDA2R, EDEM1, EEF1AKMT2, EEIG2, EFCAB11, EFHD2, EFNB2, EGR3, EHBP1L1, EHD1, EHD2, EHD3, EHD4, EIF2S3, EIF5B, EIF6, EIPR1, ELOVL1, ELOVL6, ELP6, EMC8, EMILIN1, EML1, EML4, EMP1, EMP3, ENAH, ENC1, ENSA, EPHB4, EPS8L2, ERAP1, ERAP2, ERCC1, ERCC2, ERCC8, ERF, ERG28, ERLIN2, ESCO2, ESYT1, ESYT2, ETNK2, ETS1, EVA1A, EWSR1, EXD2, EXO5, EXOC6, EXOC7, EXOG, EXT1, EXTL2, EZH2, EZR, F2R, F2RL1, FAABTP, FABP4, FABP5, FADD, FAIM, FAM111B, FAM13A, FAM161A, FAM171A1, FAM185A, FAM241A, FANCL, FANCM, FAP, FAR2, FAT3, FAT4, FBLIM1, FBN2, FBXL2, FBXO28, FBXO9, FCHSD1, FDPS, FDX2, FECH, FER, FERMT1, FERMT2, FERRY3, FGF1, FGF5, FGFR1, FGFR1OP2, FHL3, FHOD1, FHOD3, FIBIN, FIBP, FIGNL1, FILIP1L, FJX1, FKBP14, FKBP1A, FLII, FLNA, FLNB, FLNC, FLOT2, FLT1, FMN2, FN1, FNBP1, FOXD1, FOXL1, FOXP1, FOXRED2, FRMD4A, FRMD6, FUBP1, FUOM, FUS, FZD7, GADD45GIP1, GAL3ST4, GALE, GALNT10, GALNT6, GAR1, GATB, GATC, GATD1, GBP1, GBP2, GBP3, GBP4, GDAP1, GFOD2, GFRA1, GFUS, GGACT, GHR, GINS3, GINS4, GIPC1, GIT2, GJC1, GLIPR1, GLO1, GLRX3, GMFB, GNAI2, GNAI3, GNB4, GNG2, GNG4, GNPNAT1, GOT1, GPALPP1, GPATCH2, GPR153, GPR183, GRAMD1C, GRSF1, GSKIP, GSS, GTF2H1, GTF2H3, GTF2H5, GTF3A, GTF3C6, GTPBP8, GXYLT1, HACD1, HACD4, HARS1, HAS2, HDAC1, HDAC8, HDAC9, HDDC2, HDX, HEBP2, HEG1, HELLS, HENMT1, HFE, HHAT, HLCS, HMCN1, HMGCS1, HNMT, HNRNPA1, HNRNPA3, HNRNPD, HNRNPM, HNRNPU, HOMER3, HPRT1, HRAS, HRH1, HSBP1, HSD17B1, HSD17B10, HSP90AA1, HSPB1, HSPB8, HYCC1, HYI, IARS1, IDNK, IER5, IFI16, IFI27, IFI27L2, IFI35, IFIT1, IFIT2, IFIT3, IFIT5, IFT22, IFT25, IFT80, IFT88, IGDCC4, IGF2BP3, IKBIP, IL17RC, IL7R, ILF3, ILK, INA, ING3, INHBE, INMT, INTS13, INTS4, INTS9, IPO5, IPO9, IQCK, IQGAP1, IRAG1, IRF1, ISG15, ITGA3, ITGA4, ITGA5, ITGA6, ITGB1BP1, ITGBL1, ITPA, ITSN1, IVD, JAZF1, JCAD, JHY, JMJD4, JPT1, KATNA1, KATNAL1, KAZN, KCNH2, KCNMA1, KCTD10, KCTD15, KCTD9, KDM1B, KDM4A, KHDRBS1, KHDRBS3, KIAA1549L, KIF15, KIF1B, KIF26B, KIF3C, KLF12, KLF2, KLF5, KLHL5, KLLN, KMT5A, KPNB1, KRABD4, KRAS, KRT18, KRT19, KRTAP1-5, L1CAM, LACTB, LARP6, LASP1, LBH, LCLAT1, LDLR, LGALS3, LIMA1, LIMD1, LIMS2, LLGL1, LMBR1, LMNA, LMO7, LOXL1, LOXL4, LPIN1, LRFN5, LRRC1, LRRC14, LRRC17, LRRC49, LRRFIP1, LRRN4CL, LSS, LXN, LY96, LYRM2, LYSMD2, LZIC, MACIR, MAGED2, MAGOHB, MAN1A2, MANSC1, MAP1A, MAP1B, MAP1S, MAP3K20, MAP3K7CL, MAP4, MAP4K5, MAP9, MAPDA, MAPK12, MAPK13, MAPK1IP1L, MAPKAP1, MAPRE2, MAT2A, MAVS, MB21D2, MBD2, MBOAT2, MBOAT7, MCM10, MCUB, ME1, ME3, MEAK7, MED7, MEDAG, MEF2C, MELK, MEST, MET, METTL2B, METTL6, MEX3A, MFAP2, MFSD1, MGARP, MGLL, MGMT, MGST2, MIB1, MICAL1, MICAL2, MICU2, MILR1, MKKS, MLH1, MLLT11, MMS22L, MOB3A, MORC4, MOV10, MPDU1, MPRIP, MPZL1, MPZL3, MR1, MRGPRF, MRPL1, MRPL11, MRPL15, MRPL23, MRPL28, MRPL43, MRPS7, MRS2, MSH2, MSMO1, MSN, MSRA, MSRB2, MSRB3, MTA3, MTCH2, MTF2, MTMR1, MTMR11, MTRF1L, MXRA5, MYADM, MYEF2, MYH10, MYL12A, MYL6, MYL6B, MYL9, MYLK, MYO1B, MYO1C, MYO5A, NACAD, NAP1L1, NAV1, NBN, NCALD, NCBP1, NCBP3, NCOA1, NDRG3, NDST1, NDUFB7, NECAP2, NEDD1, NEDD4L, NEDD9, NEFL, NELFCD, NEO1, NES, NET1, NEXN, NF1, NF2, NFE2L3, NFKB1, NFKBIE, NHLRC1, NIBAN1, NIBAN2, NICN1, NIN, NIP7, NIPSNAP1, NIPSNAP3A, NLRC5, NLRP1, NME4, NMI, NMNAT2, NMT2, NOL9, NOTCH1, NOX4, NPRL3, NRAS, NREP, NRIP3, NRXN3, NSD1, NSUN2, NT5C2, NTAN1, NTN4, NUAK1, NUBPL, NUCKS1, NUP107, NUP62, NUP88, NUPR1, NXPE3, OAS3, OAZ2, OBSL1, OCIAD2, ODF2L, OGG1, OLFML3, OLR1, OPTN, ORAI2, OSBPL3, OXCT1, OXSR1, OXTR, P2RX4, PABPC4L, PAF1, PAFAH1B3, PAGR1, PAIP1, PAK1, PALLD, PALM2AKAP2, PAN3, PANX1, PAOX, PAPOLA, PAPSS1, PAPSS2, PARD6G, PARP1, PARP14, PARP3, PARP9, PARVA, PBDC1, PBRM1, PCBD2, PCBP4, PCDH10, PCDH7, PCLAF, PCNX2, PCYT1A, PDCL3, PDE1C, PDE5A, PDE7A, PDE9A, PDGFA, PDGFC, PDHA1, PDHB, PDLIM2, PDLIM4, PDLIM5, PDLIM7, PDP1, PDSS1, PDZD11, PDZRN3, PEAK1, PEAR1, PEX10, PFDN1, PFKFB3, PFKFB4, PFKP, PFN1, PFN2, PGAP4, PGBD1, PGBD3, PGLS, PGM5, PGPEP1, PHB1, PHGDH, PHKB, PHLDA2, PHLDB1, PHLPP2, PHPT1, PHTF1, PHTF2, PIEZO1, PIF1, PIGB, PIGF, PIGM, PIMREG, PIP4K2A, PIP5K1C, PITPNB, PITX1, PKD2, PKM, PLAAT4, PLCB1, PLCH1, PLCXD2, PLEC, PLEKHA4, PLEKHG4, PLIN3, PLPP1, PLPP2, PLS3, PLXNA1, PM20D2, PMVK, PNMA1, PNPLA4, PODXL, POLR3G, POLR3H, POP1, POSTN, PPFIBP1, PPFIBP2, PPHLN1, PPIL1, PPIP5K1, PPM1F, PPME1, PPP1CA, PPP1R14B, PPP2R3A, PPP3CB, PPP4C, PPP4R1, PRAG1, PRDM8, PRDX6, PRELID2, PREPL, PRICKLE1, PRIM2, PRKAG2, PRMT1, PRMT2, PRMT7, PROCR, PRR13, PRR16, PRR5L, PRSS23, PRSS3, PRSS35, PRTFDC1, PRXL2C, PSAT1, PSEN2, PSMA1, PSMB10, PSMB7, PSMB9, PSMC3, PSMD14, PSMD2, PSME2, PSME3, PSPC1, PSPH, PSTPIP2, PTGER4, PTGFRN, PTGR3, PTMS, PTPN9, PTPRB, PTPRD, PTPRF, PUS7L, PWP1, PXMP2, PXN, PYCARD, PYROXD1, QDPR, QPRT, QTMAN, RAB35, RAB3B, RAB8A, RAB9B, RABEP1, RABEP2, RABGAP1L, RAC1, RAC2, RAD18, RAD23B, RAD51B, RALB, RALGDS, RALGPS2, RAN, RANBP3, RAP1GDS1, RAPH1, RASA1, RASAL2, RASSF2, RBBP9, RBKS, RBM3, RBMS2, RBMS3, RBPMS2, RCAN1, RCAN2, RCAN3, REX1BD, RFC3, RFX5, RGS20, RGS4, RHBDF1, RHNO1, RHOBTB3, RHOC, RHOJ, RIGI, RIMKLB, RMI1, RMP64, RNF115, RNF170, RNFT1, RNLS, ROGDI, RP2, RPL35A, RPS14, RPS6KA6, RPS6KC1, RRAS2, RRP1, RRP7A, RSU1, RTKN2, RTN4, RUFY3, RUNX1T1, RWDD3, S100A10, S100A11, S100A13, S100A16, S100A3, S100A4, S1PR1, SAMD12, SAMD3, SAMD9, SAMD9L, SAMHD1, SCD, SCFD1, SCLT1, SCN9A, SCUBE3, SDC1, SDC3, SDC4, SEC14L1, SEL1L3, SELENOP, SELENOW, SEMA3C, SEMA4F, SERP2, SERPINB6, SERPINB7, SERPINB8, SERPINB9, SERPINE1, SERPINH1, SERTAD3, SERTAD4, SFPQ, SFT2D2, SGCD, SGCE, SGMS2, SH2B3, SH2D4A, SH3BGRL, SH3BGRL3, SH3BP2, SH3BP4, SH3D19, SHB, SHC1, SHCBP1, SHFL, SHMT2, SHROOM3, SKA2, SLC12A2, SLC14A1, SLC16A3, SLC16A4, SLC18B1, SLC22A4, SLC25A16, SLC25A43, SLC2A6, SLC30A6, SLC35B4, SLC35G1, SLC36A1, SLC38A1, SLC38A4, SLC38A5, SLC38A6, SLC38A9, SLC4A2, SLC66A3, SLC7A6, SLC9A7, SLCO3A1, SLF2, SLIT2, SMAGP, SMARCA1, SMARCE1, SMC3, SMC6, SMIM12, SMIM7, SMS, SMTN, SMURF2, SMYD2, SNAI2, SNF8, SNRNP25, SNRNP35, SNRPD1, SNX29, SNX6, SNX7, SNX8, SOCS1, SOCS5, SOCS6, SP100, SP110, SPA17, SPATS2L, SPCS3, SPDL1, SPEG, SPOCD1, SPRED1, SPTAN1, SPTBN1, SREBF2, SRI, SRR, SRSF1, SRSF2, SRSF3, SRSF5, SRSF6, SS18, SSBP4, SSTR1, SSX2IP, ST3GAL2, ST6GAL1, ST6GALNAC5, ST6GALNAC6, ST7L, STARD4, STAT6, STEAP3, STIL, STIMATE, STK10, STK17A, STK39, STMN1, STMN3, STRA6, STRN, STX2, STXBP5, SUB1, SUDS3, SULF1, SUMO3, SUPT7L, SUSD1, SUSD5, SVBP, SWAP70, SYDE1, SYNC, SYNCRIP, SYNE1, SYNE3, SYNPO, SYNPO2, SYNPO2L, SYT11, SYTL5, TADA3, TAF1B, TAF9B, TAGLN, TAGLN2, TANC1, TBC1D19, TBC1D9, TBCB, TBCE, TBCEL, TBL1XR1, TBXA2R, TCEA3, TCEAL7, TCF3, TCF7L1, TCF7L2, TCTA, TEAD2, TEAD3, TEFM, TEK, TENM4, TENT5B, TENT5C, TES, TET3, TEX261, TFDP1, TFDP2, TFPT, TGFB1I1, TGFBR2, TGIF2, THBS1, THBS3, THEM4, THOC7, THY1, TIPIN, TLN1, TLR4, TMEM106C, TMEM135, TMEM14A, TMEM14B, TMEM154, TMEM165, TMEM17, TMEM171, TMEM177, TMEM200A, TMEM234, TMEM237, TMEM44, TMEM50A, TMEM52B, TMEM54, TMOD2, TMOD3, TNC, TNFRSF19, TNFSF4, TNS1, TNS3, TOMM34, TOMM40L, TOP6BL, TP53I3, TPD52L1, TPGS2, TPM1, TPM2, TPM3, TPM4, TPMT, TPP2, TRA2A, TRA2B, TRAF5, TRAK1, TRAK2, TRAM2, TRAPPC5, TRDMT1, TRERF1, TRHDE, TRIB2, TRIM14, TRIM22, TRIM32, TRIM59, TRIM6, TRIM8, TRIO, TRIOBP, TRIP6, TRNAU1AP, TRNP1, TRO, TRPV2, TSEN15, TSHZ3, TSLIG1, TSPAN17, TSPO, TTC27, TTC28, TTC7B, TTF2, TTLL11, TTPAL, TUBA1A, TUBA1C, TUBB, TUBB2A, TUBB3, TUBB4B, TUBB6, TUFT1, TWF2, TXNDC17, TXNDC9, TXNRD2, TYRO3, U2SURP, UACA, UBA6, UBE2J1, UBE2N, UBE2Q1, UBXN8, UCHL1, UCHL3, UFD1, UGCG, UGP2, UHRF1, UNC13A, UQCRC1, UROD, UROS, USP10, USP13, USP15, USP44, USP54, USP9X, UTRN, VANGL1, VASP, VCL, VEGFC, VEPH1, VEZT, VPS29, VPS35, VPS35L, VPS52, VSIR, VSTM4, VTA1, WARS1, WASF3, WDR1, WDR41, WDR77, WNK4, WNT2, WSB2, WTAP, XAF1, YAP1, YTHDC2, YWHAB, YWHAH, YWHAZ, ZBED3, ZBTB46, ZC3H14, ZC3H7A, ZC3H7B, ZC3HC1, ZC4H2, ZDHHC2, ZDHHC6, ZFHX4, ZFTA, ZHX1, ZMYM4, ZMYM6, ZNF117, ZNF135, ZNF154, ZNF300, ZNF365, ZNF37A, ZNF436, ZNF439, ZNF469, ZNF480, ZNF512, ZNF513, ZNF561, ZNF562, ZNF594, ZNF605, ZNF608, ZNF621, ZNF655, ZNF69, ZNF703, ZNF711, ZNF772, ZNF789, ZNFX1, ZSCAN26, ZSCAN9, ZWILCH, ZWINT
